Gene lists read by software from the paper's tables and supplementary files (Rummagene). Names were converted to human gene symbols, whatever the organism studied; row order is not kept.

Genes (1382): IFI16, NMRK1, NOTCH2, TPBGL, SERINC1, ITPR1, STX1B, ZCCHC2, CITED2, TRAM1, CD63, CD164, CRIM1, MAP4K5, EPS8, CPNE8, LRP11, KCNK10, LIPA, C1QB, ZBED3, KLF2, SPACA6, BASP1, IDH2, RPS10-NUDT3, RNF144B, TRO, GPX7, CFB, PYGL, DCUN1D3, FUT8, IL10, HIVEP3, CD14, HOMER3, DMP1, ZWINT, GPRASP3, KCNE1, NCOA4, TLR3, MPP1, BLVRA, LIMD2, PILRB, APBB1IP, PLXDC2, MEIKIN, DHRS13, TRAF3IP3, GCOM1, ABCA1, HAMP, PUS1, LMNB1, BIRC3, VSIG4, SPART, DPCD, SPN, ITGA4, ICAM3, NARF, SEC24D, PKD1L3, CX3CR1, CHID1, RNASEH2B, CHST11, DIPK2A, DLGAP3, ACTB, TMEM37, CAMK2D, SELENOK, GPRIN3, SALL1, ARRDC4, FLOT2, PGBD1, FOLR2, PCGF2, NCAPG2, NUDT3, PRUNE2, CD28, BDH1, FMOD, CTSA, LGMN, PCYOX1L, BCL2, MELTF, TNFSF13, PLA2G7, ARHGEF3, ZNF449, NEIL2, MBOAT1, RPP25, CDH23, RCAN1, RHOB, VASH1, CYTH3, CYB561A3, KCNK13, NUDT9, ZNF704, SATB2, KLHL5, PDGFC, TGFB2, EPB41L3, CPVL, DOCK10, ADGRB3, MFSD6, GTSE1, KLHL2, DCN, ANXA1, NUP210, SASH1, WDR26, PKD2, CREG1, UHRF1, IRAG1, CIB1, NLRP12, BNIP3, SLC2A6, ADAMTSL2, SLC7A6, THRA, APOBEC3A, SPINT1, CSF1, RIMKLB, DKK1, IQGAP2, ADAMTS10, CLEC4E, CXCL2, NLRP6, KIAA1549, KCNMB4, KCNMA1, MTSS1, PIK3R5, APOD, CALCOCO2, MYO7A, FAM124B, PRSS36, P2RX5, SGK1, SAPCD2, RPS6KA2, ZNF618, FOXRED2, ZKSCAN4, TRABD, RNF13, FBLN5, CALML4, TONSL, SMO, ANKS1A, FCMR, IER5L, CANX, HSPA5, DUS4L, TMEM106B, FASTKD4, CXCL12, COLGALT1, SPRY2, ITGB3, SEPTIN11, PTPN14, WLS, NUPR1, H2BC7, ANKRD36, PPY, SORBS3, ALPK3, PGM3, HLX, PAM, TMEM236, CCDC170, LRRK1, RAB33A, HS1BP3, SEPTIN9, TANC1, P4HA1, SLAMF8, NBPF19, PPP1R16B, C7, APH1B, ATP11C, TPD52L2, ITGAM, KHDRBS3, RAB11FIP2, TSPAN4, AP2A2, MAPK12, SIGLEC11, CSGALNACT2, CHRNA6, F2RL1, FCGRT, HRH1, MSH2, DOCK4, HIC1, C1orf162, SERINC5, TFPI, SLC35F6, RASSF7, APOBR, DSCC1, MCF2L, MTG2, WDR54, CHTF18, ALS2CL, ST3GAL1, FAM13A, KANK2, EPB41, CLCN4, EMP2, BIRC5, MAMLD1, CLEC10A, GIPC2, SH3BP4, SNX6, SEMA4D, IDH1, RNASE1, PIK3CG, ZNF366, KHDRBS2, OCRL, PPA1, SLC25A33, CCND1, LGALS1, SLC49A4, JAG2, SYNDIG1, MXI1, MBNL2, STARD8, GSDMA, VAT1, MEX3B, LYVE1, PCNX2, GSTM2, TSEN54, ALOX15B, BMP2, UNC5B, CD101, UBE3A, IPCEF1, JUN, BCL3, ACP5, BCL2A1, TPT1, ECHDC2, ARRDC3, ATP8A1, KIF1B, CPXM1, SELENOP, PIGR, ZKSCAN3, CYP27A1, ZC3H12A, WDR44, RPS19, FRMD4B, SESTD1, NCKAP5L, RTL5, PLK4, THBS1, TMEM200C, TLR10, ITGB5, PDGFA, RHOBTB1, PAPSS2, YBX3, RASGRP3, RAB20, LMNA, CD209, NOTCH2NLA, ST14, CA8, FABP4, THRB, RBP7, CCDC85A, SNAI3, ATP1B1, TMEM52B, PLXDC1, YBX1, PMP22, POU2F2, DOK2, RGS16, BEX3, GAS7, SMAD7, TNFRSF21, CNNM2, CAMSAP1, ETS1, ZNG1B, DUSP4, FAM149A, LPAR1, C3AR1, LY6E, GCNT1, SBF2, FHOD1, SPHK2, RGS12, TPM1, CHST2, WDR62, SPSB1, STON2, SLC22A23, MGLL, PHACTR2, LY75-CD302, ERAP2, IL12RB2, SERPINA1, CD68, FAM234B, KIFC1, SLC16A7, H4C14, GATM, ZNF114, OCIAD2, P2RY8, MSR1, RENBP, LILRB5, SP140, TRPC6, MPST, GEM, BHLHE41, GYPC, IDNK, NCF2, HSPB6, GASK1A, GFRA2, CDCA7, LHFPL2, TREML2, PIEZO1, SDK2, ST3GAL6, TUT4, MRC1, S100A13, LYRM4, ADGRG1, STYXL2, CCDC57, GNA11, SELENOI, INTS12, GAPT, MYL9, PRR15, EEA1, FBXO34, SEMA6B, ZNF771, TFEB, EPB41L2, RAB9A, MRC2, FAM131B, SHISAL2A, TCEAL9, AMIGO2, H2BC17, LRP1, ALOX5AP, CCDC149, FHL3, SLC16A1, ANOS1, SKI, GGA2, B4GALT3, SLC2A11, IL2RA, AKNA, PHTF1, CARD19, FNBP1, KLF9, ASB2, PCDHGB5, ANXA7, CORO2A, CD109, CLDN1, ACVRL1, TMEM121B, SUSD1, MARCKSL1, ENPP1, SDCBP, PRR16, LGALS12, PTPRG, ATP2A3, FCHSD2, DLGAP5, GLMP, KCNMB1, SLC35F2, SH2D3C, PDPN, RASGRP4, SFMBT2, SLC2A10, EML2, CENPW, RBMS1, NBPF8, TAF6, NBPF14, ARHGAP18, PROC, OXCT1, GASK1B, CD38, MAN2A1, TCN2, NAP1L5, GNAI1, EPS15, MMP2, GPAT3, GPX3, ANKRD12, SLC29A1, TGFBR1, IL15RA, TYK2, RUNX2, BAHCC1, CCL2, KIAA1586, ADGRG6, DOCK7, CENPO, CTSC, CD46, SLC18B1, LAMP1, TRIT1, SERPINB9, MFSD1, MARCO, CPAMD8, RUNX3, RAMP1, CCNE1, RHOBTB2, COA1, MOB3C, GCG, APBA1, DERA, CEBPA, SVBP, TP73, ALDH1L2, THBD, CEPT1, IFITM3, NISCH, STOM, WASF2, KLHL9, CADM1, ATF6, FGD6, DDX11, STK39, LIMK2, SLC16A3, SUCNR1, MERTK, C16orf54, MMP19, SDC3, IKBKE, DNAH14, SACS, TRERF1, WEE1, KATNAL2, SCIN, CECR2, ENPP2, SPIRE1, IRF2BP2, C5AR1, SIRPB2, PLEKHA5, RGS10, FN1, SMAP2, PDE4DIP, FUCA1, ENOX2, RNF141, BARD1, PCDH12, CLIC2, NRROS, PCDHGA10, IGFBP4, SYT11, RASAL3, LILRB3, ZEB1, TACSTD2, IFITM2, TMBIM1, CDS1, DPT, STRBP, PDK4, YDJC, BCO2, SRPX, NR1H3, ZMYND11, ARHGAP9, ACTN1, RALB, GHDC, RAB39A, ZNF804A, RTN1, BNIP3L, CDKN1C, SPP1, C1QC, HMGA1, STK17A, TMEM176A, MLLT11, PDLIM7, FBXO10, MT1X, CBX1, ENC1, EDA, APOC2, TBC1D10C, CXCL1, MAF, SLC40A1, ITSN1, IQSEC2, SMARCA1, NEURL1B, LIMK1, ANKRD13C, ITPR2, KCNIP1, STK38L, NRP1, LRP5, SLC33A1, NAALADL2, CBLL1, PAXX, ETFRF1, MYZAP, TLR4, HOXB6, KCNQ3, GCDH, POLD4, C3, PRR5, CRYL1, NFIX, PLXNC1, DMXL2, BGN, SYT6, NCSTN, ZNF185, CHST7, TTC7A, RRM2, DEPTOR, ARHGAP10, LDLR, WNT5B, SLC22A16, SLC8A1, SIGLEC7, NBPF26, SPATA6, ARHGEF10L, OGFRL1, ZNF296, ELK3, SH3PXD2A, CSF3R, TIGD4, FPR3, SMAD6, CXADR, SORL1, GNG2, FCN1, VAV3, IL18, PRAM1, PILRA, CPQ, CD163L1, SIGLEC1, SECTM1, EMB, CABIN1, HS3ST3B1, GPR171, AURKB, URB1, TMEM35B, LUM, HES1, QPCT, CD33, HELLS, PSRC1, NLGN4Y, MAMDC2, KIF3C, SNX2, DENND3, GNS, POLR1G, KIF21B, APPL2, FCHO2, TMEM229B, IL6R, EMILIN2, GPR34, CR1, SOCS6, P2RY6, UCHL3, PPM1N, HBEGF, TMED5, UACA, DMXL1, SUN2, RUFY1, SNX9, TMEM154, KLF3, ITGA9, RHOF, PRELID1, CMKLR1, DAAM1, CFH, SSC5D, WNT5A, SLC44A2, DMC1, GPRC5A, RHOU, PLEK2, UFM1, CNIH4, FAM219A, ADD2, ST3GAL4, ARAP3, IL1RN, B4GALT1, NDRG1, SMAD3, ODC1, ADAM9, DOCK11, KCNJ5, SCARB2, PIK3IP1, DUSP16, PIK3C2B, PLAGL2, COL3A1, TIPE3, PDCD1LG2, CTNND1, DRAM1, ING1, IFNLR1, BLVRB, PLEKHA1, ZBP1, ABCC4, DACT3, MTMR6, PKDCC, SMPDL3A, TP53, XBP1, MAD2L1, TMEM150B, CD200R1, TRIM14, RPS6KA1, CYRIA, CCL5, TDRKH, COQ8B, PLD3, ARHGAP12, RAD51D, SLAIN1, ME1, OLFML3, DAB2, FMNL3, GOLIM4, PLK3, SAMD4A, RAB13, SAGE1, SLC7A1, KLF7, XYLT1, MAP3K8, CD48, CCDC150, CORO1A, PNKD, TMEM176B, NRARP, TLE3, ABCC5, GIMAP5, SLC25A37, PPP3R1, GALNT10, CLEC4F, MKNK1, ASF1B, FGFR1, TBC1D15, TLN2, PKIB, RARA, MPZ, RHOBTB3, H4C6, ARMC2, MTHFD1L, TTC19, ADGRE2, MS4A4A, LPCAT2, PPM1A, SHB, H2AC17, ZFYVE16, VCAM1, SNTB2, TNIK, CSNK1G2, STAB1, ACP2, ARL4C, NRIP3, S100A4, SH3KBP1, ITGA5, TNFRSF11B, TFAP2C, PDGFRA, RCAN3, STIL, GLUL, SLC12A6, PCDH18, TFRC, AZI2, UNC119B, CALU, PALD1, RNASET2, MARCHF3, TRAM2, CD4, CAPG, CKB, HFE, MVB12B, NLRC5, CARHSP1, IL1R1, ADORA1, MAPK6, TLR8, PCMTD1, EHD4, BAX, C1QA, ABLIM3, AHR, IL17RA, ADIPOR1, GALNT2, CNRIP1, MCOLN1, APLP2, RNASE6, TRIM36, NAV1, KCNE3, NAT14, AGFG1, FAM20A, IQGAP1, TK2, KPNA5, SPTLC3, REC8, PLD4, FCGBP, EEIG2, SIRAL2, CYTIP, THBS2, KLF11, TESPA1, ADH1B, NDST1, GAS6, IFI44L, TIAM1, NAIP, IBSP, CCDC152, SELENOH, NFAT5, CD22, JARID2, CUL4B, UCK2, GLRX, SYT1, ESCO2, DDN, YWHAH, ST6GAL1, PLEKHG3, DNAJC3, SRD5A1, SERPING1, CLPTM1L, DSTN, INF2, COTL1, ARHGEF16, COLEC11, ENPP4, SPATA13, ANKRD28, HLTF, RNF130, SLC45A4, GAS2L3, CD226, GAPDH, GPC1, EXOSC5, LILRA6, ZNF490, TNS1, PROCR, LYNX1, MCOLN2, EDNRB, LMOD1, SEMA4C, TREM2, SUSD3, PHF19, ELAVL4, FAM117A, MS4A6A, MDFIC, EML1, CCDC141, HK2, OLFML2B, CLEC5A, BUB1, SYT15, CACNA1A, PROS1, SNAI1, ECE1, PCDHGB7, TRIM58, PAK1, EPDR1, DDX47, ORAI2, LPGAT1, PPIC, ELK4, TGFA, SLC1A3, CARM1, SEC61A2, FCGR2A, NKX3-1, TENM4, CST6, SMIM3, CHMP3, PFKP, CCL24, KBTBD8, TIFA, GIMAP8, GPR183, RELL2, KIF26B, MAGT1, TMEM102, ITGB7, TLE5, FAM174B, CPM, MND1, WARS1, SLC36A1, COL6A1, CD93, SLITRK4, SLC9A7, MS4A7, NINJ1, GOLGA8N, TMEM273, C2, CISH, PLTP, RGL1, TEC, ARMCX1, IL21R, SNRNP25, SPRED1, CCR1, TNFSF8, CREM, ATP6V1B2, ANKEF1, C12orf75, CSK, BMI1, CKLF, SIAH2, MPRIP, FUT7, SULT1A1, GPR18, CTSB, EML3, MSI2, KNSTRN, ARHGAP11A, ITGAL, UGP2, ANKRD36B, WWC3, SESN1, ANKMY1, CXCL3, LAPTM4A, SLC12A5, NRP2, GOLGA8O, LSP1, SPR, MYO5A, SPNS2, CTSS, CD302, FAM177B, H2BC13, TREML1, HSD17B1, STARD13, MRO, CD1D, SNX11, MACC1, RAB1A, DNAAF4, GSAP, CRACR2B, SLC9B2, FMN1, CAT, TAP1, CEMIP2, IGF2, SLC12A3, INHBA, TSHZ3, NTHL1, CXCR5, ADCK2, RRAGD, RAB24, RAB3IL1, COL1A1, FAM3C, P2RY11, NCF4, PDIA4, H3C7, FAH, TNFAIP8, JAML, CHN2, SGMS1, SLC7A5, NIPAL2, MYBPH, PSD4, EIF1, CCL8, PEAK1, SLFN11, PPARD, SEL1L3, JAZF1, TNFAIP2, AZIN2, SOX12, INPP5D, KCNC3, SLC39A13, ASPH, GNG12, KCTD15, BICD1, ARAP2, RPS6KA4, MAFB, PRRG1, ADAM8, TXNIP, PTPN7, CHSY1, TELO2, CCDC80, TCHH, TBC1D14, DMD, TMEM53, WHRN, FAM217B, NFIA, TPM2, L3MBTL1, LGI2, SHMT1, DISP1, FGR, TYMS, QPRT, CLU, PTPRCAP, RAB11FIP4, AMOT, MAP3K7CL, ADGRE1, NBPF10, HTRA1, ASAP2, MLXIPL, MEF2A, H2AX, COL8A2, DAGLB, TMEM106A, DALRD3, DRAM2, PPFIA4, DSC2, RBM38, TLE4, PAIP1, TBKBP1, PTPRE, RABEP2, CDKN2B, SLC2A5, MTHFS, PLP2, AEN, ZNF395, PLK2, ABCA2, SEC31B, ANTXR2, CD163, TNFSF14, MYCL, PIWIL4, LILRB4, ADAMTSL4, MPEG1, ZNF791, DENND2B, GHRL, NCF1, CAMK1D, KIF13B, RBM47, NME1, TAB3, ITPKC, SMURF1, C17orf107, CCL20, CARD11, CEP131, ABI3, RTTN, MAST3, RASAL2, FLNB, MS4A4E, WWP1, HK3, TEDC1, RHOH, XIRP1, GGTA1, RCC2, HSBP1L1, H3C10, BRI3BP, KIF17, JUP, TECR, NPL, LINGO3, HRH2, CFAP119, NDRG2, ALDH9A1, ACTA2, EYA2, NSUN7, PHYH, SOCS2, NFKBIE, WASHC2C, FGF7, RASA3, NUDT14, DUSP3, ADAM19, ZNF346, SDC2, LY96, KCNA3, EBAG9, H3C15, EGR3, CREBL2, EPHX1, PRICKLE2, NES, KLF4, P2RY14, CABLES1, LACC1, CCL18, BACC1, MAGEF1, LAMC1, PPP1R13L, TNFRSF12A, SHE, PADI2, LIPG, DAAM2, MYBL2, FEZ2, POU3F1, RBPJ, CDC42EP1, SH3BP5, CLEC17A, SLC12A7, NIPSNAP1, RRBP1, CALM2, CSF2RB, SLC38A7, DBN1, CD300E, ACKR2, USP6NL, MTM1, COLEC12, LRIG1, ALDH1A1, SKIL, H2BC14, LMO7, SFRP2, STX6, IGF1, UPP1, CCNF, HNMT, MCAM, ORC1, GPC4, STIMATE, NIPAL3, NTAN1, TTN, MAP3K3, ABR, CYFIP2, H2BC9, HSD17B4, SLC1A4, C1R, IGSF21, MAN1A1, FGD5, DIP2C, FTL, G0S2, SH3PXD2B, MRPL55, SSBP2, ARHGAP20, F13A1, IL10RA, C5orf63, USP49, RNF150, TAGLN, CTSL, CIDEB, SLC7A8, CRTAP, RAB18, GABRB2, TNFSF9, EGFL7, PLAC8, RAP2B, NLN, PID1, PLEKHG5, RHOQ, ITGB8, SLC38A1, STAM, ADGRG5, CDKN2A, RGCC, PIP4K2A, PAQR7, MICAL1, KIF18B, H3C4, DCHS1, TMEM170B, DCPS, KCNQ1, H2BC6, SCN9A, RIN2, ARSB, H3C11, CBX2, IQSEC1, SERHL2, RND3, FZD5, DEF6, TMOD2, DTX4, SCN1B, MOB3A, SPATS2L, HES6, PFAS, FGF13, LRWD1, TRIB2, LHFPL6, CCDC125, ACAP1, SSPN, SIGLEC12, LAT2, CFD, IFIT2, RELL1, BMERB1, SLC9A9, DNAAF9, GNPDA1, TMEM156, CD207, MGAM, SUN1, OLR1, CD59, GIMAP7, PRNP, MPPED2, PLXND1, LAMP2, SHCBP1, VDR, LILRB2, CRHBP, TAL1, SLCO2B1
Column: 41598_2025_96313_MOESM1_ESM.xlsx-TableS4-DEG_analysis_of_Islet_CD206-_vs_Islet_CD206_samples_Positive_logFC_enrichment_in_Islet_CD206-_negative_logFC_enrichment_in_Islet_CD206

Genes (1383): CALML4, BMI1, PAM, ITGA5, GAPDH, EPS15, SPHK2, FAM20A, GPR171, MT1X, PLEKHA5, H3C7, SDCBP, DRAM1, DNAJC3, FAM177B, MEIKIN, MMP19, SLC12A6, LIMK2, MRC1, NMRK1, SERHL2, LRWD1, SEMA4C, SELENOK, DENND3, TNFSF13, RGS10, FMNL3, LILRA6, ENPP1, CSF2RB, CPAMD8, MYBPH, PLAC8, FGFR1, SLC49A4, CREG1, DAGLB, LUM, SERPINA1, NEURL1B, PIGR, SACS, ZC3H12A, TUT4, SEPTIN11, SBF2, PUS1, MPRIP, SECTM1, ODC1, FHL3, WASHC2C, C1R, SAPCD2, BIRC3, APOBR, TRPC6, CEMIP2, SPSB1, KHDRBS2, RBM47, TMED5, NUDT3, RBMS1, LSP1, PLAGL2, CXCL3, ACP2, PTPN14, CAPG, CABLES1, SUN2, GLUL, IFI16, SYT11, FPR3, NCAPG2, NAP1L5, APOD, C17orf107, PIK3IP1, MAMDC2, FRMD4B, RAB9A, PPP3R1, FGD6, DCHS1, SIRAL2, RPS6KA2, CYTH3, WNT5A, ACVRL1, CLCN4, SLC8A1, ARSB, CEBPA, NLGN4Y, GABRB2, IGF2, KLF2, TGFBR1, ARHGAP9, ALOX15B, LY75-CD302, SERINC1, PLEK2, DUSP4, CCNE1, GASK1B, ENPP2, TAP1, MYCL, MOB3A, H4C14, SELENOH, FBXO10, ADGRB3, FAM117A, CBX1, IL17RA, ING1, LGI2, TCHH, PDLIM7, OLR1, IQSEC2, SDC2, LYRM4, PLXDC1, PCMTD1, RUNX2, ABCA1, SH2D3C, TLR4, ZEB1, RCAN3, CLIC2, PRUNE2, H2BC7, OLFML2B, LIPG, LIPA, UGP2, CPVL, TRABD, TGFB2, CLEC17A, NEIL2, HS3ST3B1, PTPN7, SLC12A3, THBS2, ADAMTSL4, ASF1B, TRO, MTG2, BLVRA, SGMS1, NBPF8, FCGR2A, CCR1, NIPAL2, LRRK1, SNX9, H3C4, TMBIM1, CADM1, ESCO2, ZMYND11, TONSL, CCL24, SHCBP1, RCC2, SLC7A5, NFKBIE, SKIL, PCDHGB7, GAS7, BCL2A1, AP2A2, TREML2, CSNK1G2, PROC, RND3, CHRNA6, STOM, NARF, TPM1, CTSA, LY6E, H3C10, GNAI1, PRICKLE2, DUS4L, UCHL3, NFAT5, TBC1D10C, ALOX5AP, SLC18B1, DALRD3, LPAR1, CD163L1, KLHL5, PMP22, GCNT1, NOTCH2NLA, SH3KBP1, KCNMB1, ELK4, TYK2, ARRDC3, ANKEF1, HIC1, NOMO2, KCNK13, ADORA1, EML1, KCNQ3, SLC2A6, FEZ2, TMOD2, SLC7A6, SLC9B2, MTM1, PRR5, H2AX, HSBP1L1, CLEC4F, SPINT1, PIP4K2A, PROCR, PPP1R13L, VCAM1, NTHL1, SLC22A23, DUSP3, EGR3, MYBL2, TAB3, STON2, CXCL12, C3, HIVEP3, DNAH14, MAP4K5, LAT2, TENM4, PAPSS2, DEF6, TNFAIP2, SFMBT2, MGAM, RHOQ, GPX7, ITGA4, ELK3, FNBP1, CHST11, SPNS2, PRELID1, SAGE1, SEPTIN9, SNRNP25, CANX, SLC22A16, ICAM3, RNASET2, SIGLEC1, ACKR2, CD14, ZNF804A, C3AR1, SEC24D, TEDC1, BAX, NTAN1, ADCK2, SKI, ST3GAL4, LGALS12, NME1, LRP11, RRAGD, ARL4C, GNS, TFPI, CSGALNACT2, SUN1, HES1, CCNF, ADGRE2, CLEC10A, SCARB2, RAP2B, DTX4, GOLGA8N, STK17A, GPX3, GSTM2, GGA2, CDS1, KLHL2, RAB11FIP2, HSPA5, KIF26B, TNFRSF21, SPATA13, ATP2A3, CRYL1, RBM38, SH3BP5, DSCC1, WDR44, CBX2, CPQ, SPR, ADAM19, DCN, MTHFD1L, IPCEF1, RTTN, IFNLR1, SIAH2, RHOBTB3, ITPR1, FHOD1, DUSP16, MYL9, RHOH, HLTF, CXCL2, PPA1, ZNF449, CST6, TNFAIP8, PRR16, ZNF395, TRIM14, MARCHF3, CHST2, DCPS, KIF17, C1orf162, FCMR, SERPING1, CD163, OCIAD2, RNF13, DENND2B, ATP11C, SLC12A7, GPAT3, S100A13, P2RY8, KLF3, COQ8B, LACC1, DMXL2, GATM, C1QB, HRH2, MBNL2, PSD4, KCNE1, TNFRSF11B, ADGRG1, ITSN1, ZNF114, MTMR6, RUNX3, STAM, PDK4, LDLR, RAB3IL1, NKX3-1, HS1BP3, SEMA4D, MTHFS, PRR15, CSF1, ADAM9, SYNDIG1, LRP1, GIPC2, CECR2, NIPAL3, FCGBP, PADI2, TNFSF9, PPIC, TLR10, DDN, CD63, OCRL, KPNA5, ACAP1, PEAK1, RGCC, CYTIP, L3MBTL1, CXCR5, PGBD1, SPATA6, G0S2, PLK3, RBPJ, EMB, H4C6, KLF7, STARD13, MERTK, PAK1, NLRC5, GALNT10, MELTF, TLE4, CEPT1, FGF7, MAGT1, ZBED3, RAB11FIP4, CYB561A3, MVB12B, TLE5, WWP1, SLAIN1, SPRY2, ANOS1, SAMD4A, PDGFRA, IGFBP4, CITED2, NUPR1, SHB, BCL2, KATNAL2, SNAI3, TSPAN4, TRIB2, AHR, PCDHGA10, ITGAM, DEPTOR, MPPED2, LPCAT2, DNAAF4, TFRC, PIK3C2B, MAST3, CORO1A, CD22, NCOA4, PIWIL4, MS4A4A, APOC2, CENPW, NUDT14, IQGAP2, ST3GAL6, LRP5, DBN1, YBX1, SUCNR1, STRBP, CPM, EMP2, PCGF2, TRAF3IP3, INTS12, PGM3, TMEM156, APBB1IP, ARHGAP18, DOCK11, WDR54, AEN, FGR, BNIP3, FAH, MPEG1, GPRC5A, MFSD6, TRAM2, IFIT2, ARHGAP11A, CALU, ERAP2, ARHGAP12, CD59, H3C11, RASA3, RRM2, CARHSP1, SHMT1, CD33, GYPC, CDKN1C, RAB33A, KCNA3, ACTB, ABR, NFIX, CLDN1, TMEM37, HOMER3, TIGD4, CXCL1, TMEM176A, FN1, SLC38A1, SMPDL3A, SMAD6, RHOBTB2, SLC44A2, PCYOX1L, RHOBTB1, SH3BP4, CABIN1, HNMT, KIF13B, LHFPL2, SH3PXD2A, SMAD3, ALPK3, BMP2, AMOT, LIMK1, NINJ1, CLEC4E, C16orf54, DHRS13, CRACR2B, NRIP3, STARD8, TAF6, P4HA1, OLFML3, SIGLEC11, IL12RB2, ABLIM3, BRI3BP, TMEM106B, SLC16A3, STIMATE, GPRIN3, CENPO, SGK1, PCNX2, NDST1, TPBGL, CCDC80, GNG2, TK2, ITGB8, RAD51D, TMEM236, KCNQ1, CFAP119, MPP1, PIK3R5, PLK2, SATB2, ANXA1, SHE, C1QA, KIF1B, LYVE1, FUT7, FAM13A, MRO, KANK2, RELL1, TMEM229B, IL1R1, F2RL1, NUP210, RPP25, NBPF14, MAP3K7CL, VAT1, MAF, CD1D, MLLT11, NLRP12, MCAM, REC8, SDC3, BCO2, SVBP, WLS, ALDH1A1, HES6, ATF6, DPCD, YDJC, CYP27A1, MS4A6A, P2RY11, ADGRG5, DLGAP5, EPDR1, TMEM176B, COL6A1, ARMC2, FCGRT, FUT8, TPD52L2, TPT1, ST3GAL1, CD101, RELL2, NFIA, CCL5, NDRG1, RASGRP3, GCDH, ASAP2, GOLIM4, C12orf75, SLAMF8, RNASEH2B, SDK2, SLC2A10, SMURF1, CHSY1, H2BC13, FMN1, AURKB, GEM, FCHO2, EIF1, IQSEC1, BDH1, MAP3K8, PSRC1, STIL, COLEC12, TLR3, CNNM2, CCDC57, SIGLEC7, SEC31B, MAD2L1, UFM1, BMERB1, JAZF1, TRAM1, IFITM3, TRIM58, DOCK10, PFAS, KCNJ5, B4GALT3, MICAL1, IGSF21, TIPE3, TMEM53, MDFIC, SOCS2, SUSD3, SNX11, ITPKC, IDNK, MND1, CTSB, COL3A1, FCHSD2, NES, SPATS2L, SYT15, HTRA1, DIP2C, RGS12, EPS8, TCEAL9, CCDC85A, ADIPOR1, H2BC14, TMEM154, LY96, FMOD, TELO2, IKBKE, PHYH, APPL2, NCSTN, STK39, PTPRG, DAAM2, TMEM200C, ENPP4, MPST, GIMAP7, CNRIP1, SSBP2, BHLHE41, LRIG1, SLC9A9, ADAM8, BIRC5, FLOT2, TGFA, MSH2, FAM124B, NBPF19, PDGFA, ANTXR2, CD164, MS4A7, ACTA2, GHRL, CCL20, SLC16A1, BEX3, SCN1B, LPGAT1, USP6NL, MAGEF1, MKNK1, ZWINT, CORO2A, RABEP2, GCG, SESN1, ANKRD28, ARHGEF10L, IFITM2, ETFRF1, PDGFC, IRAG1, NAALADL2, HELLS, RAB20, ITGB5, EGFL7, YBX3, ADGRG6, FAM219A, HLX, ZNF185, GAS2L3, CRTAP, URB1, IDH2, TMEM170B, C5orf63, ABCA2, NOTCH2, SLC29A1, IRF2BP2, PHF19, P2RX5, CX3CR1, DMC1, MAN1A1, PCDH12, RASAL2, CTSC, H2BC6, NAIP, TAGLN, RIN2, COLGALT1, GSDMA, PIEZO1, HRH1, PHACTR2, SLC2A5, CCDC150, TPM2, NSUN7, DERA, UPP1, RPS6KA1, THRB, ZNF618, PPY, FCN1, CD200R1, ZCCHC2, GSAP, DSC2, SLC40A1, C1QC, XIRP1, STX6, SASH1, ZNF296, RAB18, KIAA1586, CD4, IQGAP1, ARHGEF16, RNASE6, GFRA2, SPN, DACT3, PKD2, CD48, UCK2, MRPL55, HMGA1, CRHBP, MAFB, XBP1, CALM2, SNX2, BACC1, CYFIP2, TNFSF14, TLN2, LMO7, PLD4, MXI1, TLE3, ENOX2, FAM234B, GNG12, PID1, KCTD15, S100A4, CD38, NCF2, SESTD1, PTPRCAP, BGN, ANXA7, ANKRD12, CALCOCO2, MCOLN2, NIPSNAP1, GPC1, APBA1, RENBP, KIFC1, PYGL, CLU, FGD5, POLR1G, MSI2, PAQR7, TMEM121B, SRPX, CPXM1, INHBA, BARD1, ASPH, PCDHGB5, PLA2G7, TLR8, RNF130, TFEB, FAM217B, ZKSCAN3, BLVRB, C2, SEL1L3, DISP1, EMILIN2, ZNG1B, SPART, CD300E, RHOU, TTN, ST14, CHTF18, ANKMY1, EHD4, DIPK2A, KLF9, MGLL, SLC45A4, FAM174B, CACNA1A, POU3F1, QPRT, FUCA1, ABCC5, AZIN2, CD46, ZNF346, LAMP1, TMEM106A, EPB41L3, IL2RA, IL10, CCL8, EPHX1, SYT6, AKNA, CSK, SLC35F2, TRIM36, DMD, WDR62, SIGLEC12, NPL, ORAI2, ANKRD36B, H2BC9, CHN2, HSD17B4, AGFG1, RAMP1, MMP2, CA8, KBTBD8, SLC12A5, LHFPL6, DPT, KIAA1549, HAMP, SNTB2, HBEGF, SLC25A33, ALS2CL, CARD19, SERINC5, TMEM35B, SLC39A13, MAP3K3, LAMP2, IL1RN, KHDRBS3, KCNC3, ENC1, DAB2, MACC1, TEC, SLC16A7, GPRASP3, UNC5B, CKB, SULT1A1, EYA2, GTSE1, TNFRSF12A, SALL1, SPIRE1, SYT1, ECE1, TMEM52B, CCDC149, ITGAL, EDA, RPS19, POLD4, DDX47, EPB41L2, VSIG4, SLC36A1, UNC119B, KCNK10, P2RY6, ANKS1A, MPZ, GPR18, TMEM102, MYO5A, ARAP3, NRP1, PLD3, BASP1, CDCA7, TAL1, RPS6KA4, IDH1, VASH1, LIMD2, ADAMTSL2, MSR1, CDKN2B, SUSD1, CFB, SLC1A4, HK2, GIMAP8, TFAP2C, CLEC5A, C5AR1, UHRF1, B4GALT1, MRC2, SEMA6B, MAPK6, HFE, WHRN, TMEM273, CD207, SLC25A37, ANKRD13C, JAML, NCF1, ADGRE1, FBLN5, SLC33A1, PRNP, RARA, TTC19, SNX6, SLFN11, ITPR2, WASF2, VAV3, RTL5, KLF4, FGF13, GLRX, IL21R, CREM, NBPF10, CD226, ASB2, CHST7, CFD, DOCK4, WDR26, CYRIA, RNF141, MEF2A, FABP4, LMOD1, SLC9A7, COL1A1, CXADR, ATP8A1, ECHDC2, SERPINB9, EBAG9, VDR, EEIG2, SMAP2, STAB1, TIFA, CISH, RBP7, SOCS6, SSC5D, TP73, SMO, MLXIPL, ZNF490, APH1B, ARAP2, BAHCC1, SLC35F6, ALDH1L2, OXCT1, TANC1, FBXO34, APOBEC3A, ITGB3, RRBP1, XYLT1, PALD1, JARID2, CUL4B, CMKLR1, DDX11, BUB1, SIRPB2, PCDH18, TBKBP1, ZBP1, KLHL9, MAPK12, MBOAT1, TRIT1, SELENOI, RUFY1, IFI44L, IGF1, MS4A4E, MAMLD1, JUP, ABI3, NAV1, TACSTD2, GLMP, ARHGEF3, PDPN, DOK2, LAPTM4A, TNS1, IL15RA, ARHGAP20, TBC1D14, PNKD, GNA11, LYNX1, TMEM150B, CD68, PKD1L3, IER5L, MCF2L, CIDEB, ZNF771, SLCO2B1, CD28, BICD1, EXOSC5, CHID1, DCUN1D3, SCIN, CCDC125, THRA, DKK1, JUN, NR1H3, GNPDA1, ZNF366, ZNF704, INPP5D, CLPTM1L, PLEKHA1, GCOM1, CCDC170, GPR183, CCL2, ARMCX1, UBE3A, CFH, ACTN1, RTN1, C7, MOB3C, IL18, MYZAP, BCL3, CAT, MTSS1, FOXRED2, LMNA, SP140, NLRP6, CARM1, WWC3, DMXL1, GAPT, RCAN1, ITGB7, PAXX, F13A1, WEE1, TIAM1, MAN2A1, JAG2, PPM1N, OGFRL1, BNIP3L, TCN2, DOCK7, SOX12, PPARD, NLN, DMP1, CDKN2A, CBLL1, SMARCA1, SEC61A2, ATP6V1B2, EML3, TDRKH, SELENOP, PIK3CG, MEX3B, MFSD1, STYXL2, RGS16, SLC7A1, H2BC17, GAS6, RAB13, STK38L, RAB1A, NUDT9, ABCC4, ACP5, ZFYVE16, MYO7A, GOLGA8O, PILRA, GIMAP5, CREBL2, RIMKLB, TXNIP, KIF21B, H2AC17, PLEKHG3, PLXNC1, APLP2, RPS10-NUDT3, DAAM1, TRERF1, CAMK2D, NCF4, HK3, SLC2A11, CCND1, KNSTRN, NCKAP5L, RHOF, CEP131, CD93, SPP1, RGL1, HSPB6, FOLR2, PLEKHG5, RNF144B, SLC7A8, SPACA6, CD109, NDRG2, PFKP, COL8A2, LILRB4, RALB, P2RY14, TECR, GHDC, NRP2, KLF11, FLNB, CCL18, CNIH4, PHTF1, PILRB, CARD11, RAB39A, ETS1, ELAVL4, IL10RA, RHOB, RAB24, PKIB, PLXDC2, AZI2, LMNB1, COA1, PLP2, ORC1, ZNF791, CSF3R, PDIA4, GGTA1, SORL1, SLITRK4, ITGA9, PLXND1, ALDH9A1, PDE4DIP, RNASE1, PPP1R16B, RASGRP4, PAIP1, PPFIA4, TREML1, LAMC1, UACA, KIF18B, GASK1A, GALNT2, FASTKD4, CKLF, STX1B, SHISAL2A, CTNND1, LGALS1, TREM2, TBC1D15, COLEC11, NRARP, CCDC152, LILRB2, PRRG1, FAM3C, THBS1, PPM1A, IL6R, TNFSF8, DNAAF9, FAM149A, SLC38A7, SLC1A3, MARCKSL1, YWHAH, ARRDC4, NAT14, ME1, PRSS36, WNT5B, EPB41, MCOLN1, CCDC141, DSTN, SMAD7, KCNE3, PROS1, TESPA1, QPCT, PLTP, CTSS, INF2, KCNIP1, ATP1B1, HSD17B1, ARHGAP10, DLGAP3, LILRB3, ADD2, CPNE8, EDNRB, SPRED1, SH3PXD2B, KCNMB4, TSEN54, TNIK, SORBS3, POU2F2, DRAM2, SMIM3, TP53, RNF150, ZKSCAN4, ST6GAL1, SPTLC3, FTL, RASAL3, PDCD1LG2, CR1, IBSP, GPR34, KIF3C, TSHZ3, ANKRD36, CRIM1, LGMN, CHMP3, PRAM1, PLK4, HOXB6, CAMSAP1, CDC42EP1, SCN9A, THBD, LINGO3, CAMK1D, ADAMTS10, PTPRE, NBPF26, KCNMA1, GPC4, TYMS, TTC7A, NISCH, H3C15, NRROS, FAM131B, COTL1, MARCO, WARS1, EEA1, LILRB5, EML2, ADH1B, USP49, FZD5, AMIGO2, CIB1, CTSL, SNAI1, SFRP2, SRD5A1, CDH23, SSPN, CD209, RASSF7, PKDCC, CD302
Column: 41598_2025_96313_MOESM1_ESM.xlsx-TableS4-Unnamed_1

Paper: PMC11978877 (part 1 of 2)
